Gene lists read by software from the paper's tables and supplementary files (Rummagene). Names were converted to human gene symbols, whatever the organism studied; row order is not kept.

Genes (1179): AACS, AAMP, AASS, ABAT, ABCA5, ABCA9, ABCB11, ABCC2, ABCD3, ABCF3, ABCG2, ABCG5, ABCG8, ABHD15, ABHD16A, ABHD5, ABHD6, ABLIM3, ACAA1, ACAA2, ACADL, ACADM, ACADS, ACADSB, ACADVL, ACBD4, ACBD5, ACBD7, ACE2, ACKR2, ACMSD, ACO1, ACO2, ACOT4, ACOT8, ACOX1, ACOX2, ACP2, ACP6, ACSF2, ACSM3, ACSM4, ACSM5, ACSS2, ACTR1B, ADA2, ADH5, ADI1, ADK, AFM, AFP, AGA, AGL, AGMAT, AGPAT1, AGXT, AGXT2, AHCY, AIFM1, AK3, AKIP1, AKR1A1, AKR1D1, AKR7A2, ALAD, ALAS1, ALB, ALDH18A1, ALDH1A1, ALDH1B1, ALDH1L1, ALDH2, ALDH3A2, ALDH4A1, ALDH6A1, ALDH7A1, ALDH8A1, ALDOB, ALG5, ALG8, ALKBH7, ALPL, AMFR, AMN1, ANAPC13, ANKRD13A, ANKS1B, ANXA6, AP1B1, AP1M1, AP2M1, AP3B1, APEH, API5, APMAP, APOA2, APPBP2, AQP11, AREL1, ARF4, ARF5, ARFGAP3, ARG1, ARHGEF5, ARL10, ARL5A, ARSG, ASAH2, ASB4, ASCC2, ASGR1, ASPA, ASPDH, ASPH, ASS1, ATP13A2, ATP2B2, ATP5F1A, ATP5F1C, ATP5F1D, ATP5MC1, ATP5MC3, ATP5PB, ATP5PF, ATP5PO, ATP6AP2, ATP6V0D1, ATP6V1A, ATP6V1B1, ATP6V1B2, AVPI1, B4GALT1, B4GAT1, BABAM2, BACE1, BAIAP2L2, BANK1, BCAP29, BCAR3, BCAT2, BCKDHB, BCKDK, BCL9L, BCO1, BDH1, BDH2, BEX1, BEX3, BEX4, BHLHA15, BHMT, BKGD, BLVRA, BORCS6, BRI3BP, BTD, C11orf52, C1QA, C1QB, C1QC, C1orf105, C1orf115, C1orf116, C1orf174, C2orf69, C2orf72, C3orf18, C3orf85, C4A, C4BPB, C4orf17, C6orf132, C8A, C8B, C9, CA11, CA5A, CADM1, CADPS2, CAGE1, CALR, CALU, CAMK2G, CAMKK2, CAND1, CANX, CAPG, CARMIL3, CASP6, CAT, CBLC, CBR4, CCDC152, CCDC33, CCDC71, CCT6B, CD302, CD68, CD82, CDCA7L, CDCP1, CDH17, CDHR2, CDHR5, CDIP1, CELSR2, CEND1, CENPQ, CEP78, CERS2, CES3, CFAP43, CFAP46, CHAC2, CHID1, CHPF, CHST13, CIAPIN1, CIDEB, CIDEC, CIMIP2B, CIMIP4, CKAP4, CKMT2, CLCA2, CLCN5, CLDN1, CLDN2, CLDN3, CLDN4, CLMN, CLPTM1, CLPX, CLTA, CLTB, CLUH, CMBL, CMTM4, CMTM8, CNPY3, COBLL1, COG3, COG6, COL11A2, COL18A1, COPA, COPB1, COPB2, COPG1, COPS7A, COPZ1, COQ5, COQ8A, COQ9, CORO1B, COX5A, CPB2, CPD, CPED1, CPN1, CPN2, CPOX, CPPED1, CPS1, CPT2, CRAT, CREB3L4, CRELD2, CROT, CRYBG2, CRYZ, CSAD, CTH, CTNS, CTSB, CTSD, CTSV, CTSZ, CUL7, CYB561D2, CYB5A, CYB5B, CYB5D2, CYB5R3, CYC1, CYP1A2, CYP2E1, CYP39A1, CYP8B1, DAB1, DAB2, DAO, DAPK1, DBI, DBP, DBT, DCAF11, DCAKD, DCUN1D4, DCXR, DDAH1, DDC, DDOST, DDRGK1, DECR1, DENND1C, DENND5B, DERL2, DFFA, DGAT1, DGAT2, DGKK, DHCR7, DHRS4, DHTKD1, DIABLO, DIO1, DIRAS2, DMGDH, DNAH11, DNAJC22, DOCK4, DOCK8, DPF3, DPP4, DPP9, DPYD, DPYS, DSC2, DUSP22, DUSP9, DVL3, DYNC2LI1, DYNLL2, DYRK2, EBAG9, ECE1, ECH1, ECHDC2, ECHDC3, ECI2, EDEM2, EFCAB14, EHD1, EHHADH, EIF4EBP2, ELMOD3, ELOVL1, ELOVL2, ELOVL3, ELOVL6, ELP3, EMC10, ENDOG, ENPP2, ENPP3, ENTPD5, EPHA1, EPHA4, EPHX2, EPS8L2, ERG28, ERGIC1, ERMP1, ERP29, ERP44, ESPN, ETFA, ETFDH, ETHE1, ETNK2, ETNPPL, ETV2, EVA1A, EXOC7, F2, F5, F9, FAAH, FADS6, FAH, FAHD1, FAM131C, FAM135B, FAM177B, FAM20C, FAM234A, FAM53A, FANCF, FAXDC2, FBP1, FBP2, FBXL12, FBXL4, FBXO24, FBXO9, FCGRT, FDXR, FEN1, FGB, FGFR3, FGFR4, FGG, FGGY, FIBP, FIG4, FITM2, FKBP9, FMO1, FMO2, FMO3, FMO5, FN3K, FNBP1, FNDC5, FOXRED1, FPGS, FTO, FUT8, FZD1, FZR1, G6PC1, GALE, GALK1, GALNT10, GALT, GAMT, GARNL3, GATM, GBA3, GCA, GCAT, GCDH, GCH1, GCHFR, GCKR, GCM1, GET3, GFPT1, GGA2, GGCX, GJB1, GLA, GLDC, GLOD5, GLS2, GLTPD2, GLYCTK, GMPPA, GNAI3, GNE, GNMT, GOT1, GOT2, GPD1, GPD1L, GPR155, GPT2, GPX3, GPX7, GREB1L, GRHPR, GRTP1, GSDMB, GSN, GSS, GSTA1, GSTA4, GSTK1, GSTO1, GSTT4, GSTZ1, GTPBP8, GUCD1, GYS1, HAAO, HABP2, HACD2, HACD3, HACL1, HACL2, HADH, HADHA, HADHB, HAL, HAO1, HAPLN4, HCAR1, HDIP1, HEBP1, HEXIM1, HFE, HGD, HGFAC, HHLA2, HIBADH, HIBCH, HIPK2, HJV, HMGCS2, HNF4A, HOGA1, HOMER2, HPD, HPGD, HPN, HPX, HS3ST3B1, HSD11B1, HSD17B11, HSD17B4, HSD17B7, HSD17B8, HSD3B7, HSDL1, HSDL2, HVCN1, HYAL1, HYKK, IARS2, ICA1, IDE, IDH1, IDH3B, IDH3G, IDO2, IDUA, IGFALS, IL6R, ILRUN, IMPA1, INHBC, INMT, INSIG1, IPO8, IQGAP2, ISOC1, ISOC2, ITGA9, ITGB2, ITGB5, ITPR2, IVD, IZUMO4, JOSD1, KANK1, KAZALD1, KBTBD7, KCNG2, KCNIP3, KCNJ16, KCNQ1, KCNQ5, KCTD21, KDELR2, KDF1, KDM4B, KGD4, KIAA0319L, KISS1, KLHDC8B, KLHL25, KYAT3, L3MBTL3, LACTB, LACTB2, LAD1, LAMP1, LANCL1, LAPTM4B, LBP, LDHB, LDHD, LDLRAP1, LGR4, LIN7C, LIPA, LMAN1, LMAN2, LMF2, LMTK3, LNX2, LONP2, LPAR5, LPIN3, LPO, LRP5, LRRC59, LRRN3, LTB4R2, LYPD3, LYPLA1, LYRM7, MAG, MAGED1, MAGT1, MAN1C1, MAN2A1, MAOB, MAP2K1, MARVELD2, MASP1, MAST3, MAT1A, MAVS, MBNL3, MCCC1, MCCC2, MCEE, MCRIP2, MCU, MDH2, MELTF, MESD, MFAP1, MFN2, MGAM, MGAM2, MGARP, MGAT1, MGST1, MGST2, MIMS2, MINK1, MLLT3, MLX, MLYCD, MMACHC, MMADHC, MMP19, MMUT, MOCS1, MON2, MORC4, MORF4L2, MOSPD1, MPC2, MPI, MPND, MPV17L2, MPZL1, MRPL39, MRPL4, MRPS12, MRPS27, MSRB1, MTCH2, MTHFD1, MTHFR, MTMR10, MTMR4, MTMR7, MTR, MTTP, MUL1, MVB12A, MVK, MYBPHL, MYDGF, MYORG, MYRFL, N4BP2, NAA60, NADSYN1, NANOS1, NAXE, NCKAP1L, NCMAP, NCOA4, NCSTN, NDRG2, NDUFA8, NDUFA9, NDUFAB1, NDUFAF1, NDUFAF5, NDUFB10, NDUFB3, NDUFB6, NDUFB8, NDUFC2, NDUFS1, NDUFS2, NDUFS3, NDUFV1, NECTIN1, NEIL1, NEK3, NET1, NEU1, NFASC, NFIA, NFIC, NFU1, NHEJ1, NHERF1, NIT2, NKIRAS1, NME6, NMNAT1, NMRK1, NNMT, NNT, NOTCH2, NOTUM, NPEPPS, NPNT, NQO2, NR1I2, NR2F6, NSF, NT5DC2, NT5DC3, NTN1, NUDT12, NUDT7, NUS1, NYNRIN, OAZ1, OCEL1, OCIAD2, OGDHL, ORMDL3, OS9, OSBPL1A, OSBPL3, OSTC, OSTM1, OTC, OXSM, P2RY4, P4HB, PACSIN3, PAFAH1B2, PAFAH1B3, PAFAH2, PAH, PAICS, PALM3, PAPPA2, PAQR3, PAQR7, PARK7, PBX1, PC, PCBD1, PCCA, PCSK4, PCYOX1, PCYT2, PDE3B, PDHA1, PDIA3, PDIA4, PDIA5, PDIA6, PDP2, PDSS1, PDXDC1, PDXP, PDZK1, PECR, PEPD, PEX1, PEX3, PEX5, PFKFB1, PFKL, PGAM1, PGAP2, PGC, PGGHG, PGLYRP2, PGM1, PGM3, PGRMC1, PHKA2, PHKB, PHLDB3, PHYH, PHYHD1, PIAS3, PIGK, PIGN, PIGV, PIP4K2A, PIPOX, PITX3, PIWIL2, PJA1, PKLR, PLA2G12B, PLA2G7, PLBD1, PLBD2, PLD3, PLG, PLGRKT, PLIN3, PLOD1, PLP1, PLPP5, PMM1, PMVK, PNPO, POGLUT2, POLD1, POLDIP2, POLE4, POMT1, PON2, PON3, POT1, POU2AF1, PPA2, PPARA, PPAT, PPCS, PPIB, PPIF, PPM1L, PPT2, PRADC1, PRCD, PRDX3, PRDX5, PRELID1, PREP, PRKACA, PRKAR2B, PRKN, PRLR, PROS1, PRPS2, PRRC1, PRRT1B, PRSS55, PSAP, PSEN2, PSMD1, PSMD8, PTER, PTPMT1, PTTG1IP, PYGL, QDPR, QPRT, QSOX1, R3HDML, RAB11A, RAB17, RAB27B, RAB2A, RAB42, RAB43, RAB4A, RABAC1, RABGAP1L, RAD23B, RALGPS1, RALGPS2, RANGRF, RASAL3, RASL10B, RBBP9, RBKS, RCCD1, RCL1, RDH12, RDX, REEP1, RETSAT, RGN, RGP1, RGS14, RGS18, RHPN2, RIDA, RIMKLA, RIPK3, RIPPLY1, RMDN2, RMDN3, RMND1, RNASE4, RNF135, RNF144A, RNF26, RNF34, RNF5, RORA, RPA3, RPN1, RPN2, RRAGC, RWDD2A, SAAL1, SALL2, SARDH, SAT2, SCAMP5, SCCPDH, SCFD1, SCLY, SCML4, SCN1B, SCN5A, SCOC, SCPEP1, SCUBE1, SDHB, SDHC, SEC11C, SEC13, SEC16B, SEC22B, SEC23A, SEC24A, SEC24D, SELENBP1, SERHL2, SERP1, SERPINA11, SERPINA4, SERPINA5, SERPINA6, SERPINB7, SERPINC1, SERPIND1, SERPINF1, SESN1, SFT2D2, SFTPD, SFXN1, SFXN5, SGK1, SGK2, SGSH, SH3YL1, SHD, SHISA8, SHMT1, SIAE, SIGIRR, SIGMAR1, SLC13A2, SLC13A5, SLC15A2, SLC16A10, SLC16A13, SLC16A6, SLC22A1, SLC22A7, SLC23A1, SLC23A3, SLC25A1, SLC25A13, SLC25A15, SLC25A17, SLC25A22, SLC25A4, SLC25A48, SLC26A11, SLC26A6, SLC27A2, SLC27A6, SLC29A1, SLC2A2, SLC2A4, SLC2A8, SLC31A1, SLC35A1, SLC35A3, SLC35B1, SLC35B4, SLC35D1, SLC35E2B, SLC35E3, SLC35G1, SLC37A4, SLC38A3, SLC38A9, SLC39A1, SLC41A2, SLC43A1, SLC44A4, SLC45A2, SLC46A1, SLC46A3, SLC51A, SLC51B, SLC66A1, SLC67A1, SLC6A11, SLC6A12, SLC6A2, SLC7A9, SLC8B1, SLCO1A2, SLCO2B1, SMAP2, SMARCA1, SMC1A, SMIM19, SMLR1, SMOC1, SMPD1, SMYD1, SMYD3, SNAP29, SNAPIN, SNX2, SNX24, SOAT2, SOD1, SORD, SPATA4, SPCS1, SPG21, SPHK2, SPOUT1, SPP2, SPRY3, SRP54, SRPRA, SRPRB, SSH1, SSR1, ST3GAL3, ST3GAL5, ST6GALNAC1, STAG3, STARD4, STEAP3, STIM1, STOX2, STRIP2, SUCLA2, SUCLG2, SUGCT, SULT1A3, SULT1B1, SULT2A1, SUOX, SURF4, SUV39H1, SYDE2, SYNPR, TAFA2, TALDO1, TARS3, TAX1BP1, TBC1D10A, TBL2, TBX3, TCEA3, TCTA, TDRD3, TEF, TERB2, TF, TFCP2L1, TGFBI, TGFBR3, THAP9, THEM5, THOC5, THRA, TJP3, TKFC, TM4SF4, TM7SF3, TM9SF2, TMCO1, TMED1, TMED10, TMED5, TMED9, TMEM102, TMEM123, TMEM125, TMEM126A, TMEM126B, TMEM134, TMEM135, TMEM143, TMEM14A, TMEM150A, TMEM181, TMEM205, TMEM263, TMEM63B, TMEM82, TMEM97, TMLHE, TMPRSS6, TNFRSF13C, TNFRSF21, TNK2, TNS1, TOB1, TOLLIP, TOR1AIP2, TPMT, TPP1, TPPP2, TPST1, TRAF3IP3, TRAM1, TRAM2, TRAPPC3, TRPC4AP, TRPT1, TRPV4, TSPAN17, TSPAN3, TSPAN6, TSPAN9, TST, TTC38, TTC39C, TTC7A, TUBA8, TXNDC5, UBE2G2, UBE3D, UBR3, UBXN4, UBXN8, UCK1, UFSP2, ULK4, UNC119, UNC13D, UNC45B, UNC93A, UPB1, UPP2, UQCC1, UQCRC1, UQCRC2, UQCRFS1, UROC1, USF3, USO1, USP10, USP2, USP22, USP27X, VCP, VIL1, VMA22, VNN1, VPS25, VPS26A, VSIG10, VSIG4, VSNL1, VWA3B, VWA8, WBP1, WDFY2, WFS1, WIPI1, WWP1, XXYLT1, XYLB, YIF1A, YIPF2, ZBTB45, ZCCHC24, ZDHHC3, ZHX3, ZMAT5, ZNF185, ZNF385B, ZNF514, ZNF575, ZNF688
Column: elife-97830-fig2-data1.xlsx-overlapped-down_regulated_genes; elife-97830-supp1.xlsx-overlapped-down_regulated_genes

Genes (968): A2M, AAAS, ABCD1, ABHD10, ABHD17C, ABRACL, ABT1, ACAD11, ACAD9, ACCSL, ACLY, ACOX3, ACSL3, ADA, ADAM23, ADAP2, ADD1, ADGRA3, ADRA2B, AGO1, AGPAT3, AGTR1, AGTR2, AHCYL1, AIRIM, AK4, AKAP1, AKAP11, AKAP4, AKAP6, AKR1E2, AKT2, ALG6, ALKAL2, ALX4, AMIGO3, AMOTL1, ANAPC4, ANKRD31, ANKRD34B, ANKS4B, ANO1, ANPEP, AP1S1, AP2A1, AP5S1, APBB1IP, APBB2, APH1A, AQP10, AQP8, AQP9, ARAP1, ARCN1, ARF1, ARF6, ARFGEF2, ARFIP1, ARHGAP1, ARHGAP24, ARHGDIA, ARHGEF19, ARHGEF26, ARL1, ARL3, ARMC2, ARMCX3, ARMCX6, ARMH3, ART4, ASB15, ASB16, ASB8, ASH2L, ATG4A, ATG4C, ATIC, ATOSA, ATP1B2, ATP23, ATP2A2, ATP6AP1, ATP6V0D2, ATP6V1C1, ATP6V1D, ATP6V1H, ATP8B2, ATP9A, ATP9B, ATRN, ATXN7L1, B4GALNT3, BAG1, BAMBI, BBS2, BCCIP, BCL2L13, BIN3, BMP7, BPGM, BPNT2, BRSK1, BTK, BTRC, BZW2, C1QBP, C1orf122, C1orf210, C4BPA, C6orf89, C8orf34, C8orf82, C9orf78, C9orf85, CA14, CACNB1, CALM3, CALML4, CAPN1, CAPN10, CAPN7, CAPRIN1, CAPZA1, CARNMT1, CARNS1, CASKIN2, CASP8AP2, CBX5, CC2D1B, CCDC102A, CCDC117, CCDC125, CCDC134, CCDC167, CCDC181, CCDC25, CCDC32, CCDC43, CCDC47, CCDC51, CCDC68, CCDC89, CCDC93, CD180, CD2BP2, CD58, CD8B, CDC27, CDIN1, CDIPT, CDK5RAP3, CEP19, CEP250, CERCAM, CFAP96, CHAD, CHCHD3, CHIC1, CHPF2, CHTF18, CHURC1, CISD2, CISH, CLDND1, CLEC4F, CLINT1, CLPP, CLPTM1L, CLTC, CMPK1, CMTR2, CNNM4, CNOT8, COA4, COL25A1, COLEC10, COMMD4, COMMD5, COMMD8, COPS4, COQ7, COX15, COX18, CPEB3, CPSF3, CRYM, CTNNB1, CTNNBIP1, CTR9, CTRC, CUL5, CX3CR1, CXXC4, CXXC5, CYB561D1, CYP1A1, DAD1, DAG1, DARS1, DARS2, DBR1, DCAF7, DCAF8, DCBLD1, DCBLD2, DCLRE1B, DCTN5, DDB1, DDX1, DDX28, DENND2C, DEPDC1B, DERA, DGKA, DGKQ, DGKZ, DHX35, DIRAS1, DLAT, DLD, DLST, DMAC2L, DMKN, DNAJA3, DNAJC10, DNASE1L3, DNASE2B, DNM2, DNMBP, DOCK2, DOK4, DOK7, DOLK, DOLPP1, DPAGT1, DRG1, DUSP14, DYNC1LI1, EAF2, EDAR, EDEM1, EEF1AKMT4, EHD3, EHMT2, EIF2AK1, EIF2B1, EIF4G1, ELMOD1, ELMOD2, ELP1, EMC1, EMP2, ENPP1, ENTPD3, EOGT, EPB41L4B, EPHX3, ERCC4, ERGIC2, ERLEC1, ERLIN2, ETV5, EVA1B, EXD2, EXOC8, EXTL2, EXTL3, FAAP24, FAF2, FAM114A1, FAM149B1, FAM151B, FAM168A, FAM187A, FAM219B, FAM53C, FANCE, FANCL, FARSA, FASTKD2, FBLN5, FBXL3, FBXL6, FBXO15, FBXO31, FCSK, FDXACB1, FEM1B, FERMT3, FERRY3, FGD1, FGFRL1, FKBP14, FKRP, FLRT3, FMOD, FOCAD, FOXA3, FRMD3, FRMD8, FRRS1, FRS2, FRS3, FUCA1, FURIN, FUS, FXN, G3BP1, G6PC3, GABRA1, GABRB2, GALNT2, GALNT5, GAN, GAS2, GAS2L1, GATA4, GCC1, GCC2, GDE1, GDF10, GDF2, GEMIN4, GFAP, GFM1, GFM2, GFUS, GINS4, GJA4, GK5, GLG1, GLP2R, GLRX3, GLTP, GLUD1, GMDS, GMFB, GMPR2, GOLM2, GORASP1, GORASP2, GPN1, GPR156, GPR34, GPR35, GPR61, GPRC5C, GPX4, GRAMD1B, GRAMD1C, GRAMD2B, GRAMD4, GRB2, GREB1, GRSF1, GSTO2, GTF2H3, GTF2I, GTF3C6, GUF1, HAUS1, HAUS7, HCCS, HCN3, HDAC1, HDAC3, HDHD3, HGF, HGH1, HHIP, HID1, HINT3, HLTF, HNF1A, HNF1B, HNMT, HNRNPA1, HORMAD2, HPRT1, HPS1, HPS6, HS1BP3, HSP90B1, HSPA5, HYOU1, IDH3A, IDNK, IFITM3, IGF2BP3, IGSF11, IGSF8, IL13RA2, ILDR2, IMMP1L, IMMT, IMPDH1, INTS3, INTS7, IQANK1, IQCB1, IREB2, IRF4, ISYNA1, ITGA2, ITGA6, ITGAL, ITGB1, JADE1, JMJD8, JPT2, KBTBD3, KCNAB3, KCNJ3, KCNJ5, KCNK3, KCTD20, KDELR3, KDM1B, KIAA0513, KIAA1191, KIAA2013, KIF21A, KIZ, KLF2, KLHL13, KLHL27, KLHL4, KPNA3, KPNA5, KPNB1, KRT14, L2HGDH, LAMTOR1, LAMTOR3, LARS2, LASP1, LDAH, LGALSL, LHX2, LIAS, LIG1, LIN28B, LIN52, LIX1L, LMNB2, LMTK2, LRCH4, LRIG1, LRRC10B, LRRC20, LRSAM1, LSM3, LYPLAL1, MACO1, MAF, MAIP1, MAMSTR, MAN1A2, MANBA, MANF, MAP3K4, MAP7D1, MAPK1, MAPK1IP1L, MAPK3, MAPK6, MAPT, MCAT, MCM6, MDGA1, MED1, MED14, MED28, MESP1, MESP2, MET, METTL24, METTL26, METTL8, MFSD2A, MGRN1, MICU2, MIGA1, MIOS, MITF, MKKS, MKS1, MLF2, MMAA, MMP14, MMS22L, MOCS2, MOGS, MON1A, MPL, MPO, MPP2, MPZL2, MPZL3, MRPL16, MRPL22, MRPL3, MRPL42, MRPL46, MRPL47, MRPL51, MRPL54, MRPS11, MRPS30, MRPS31, MRRF, MSH2, MSMB, MTCH1, MTDH, MTMR9, MTO1, MTX2, MVB12B, MXD4, MYBPC1, MYL3, MYO7B, NAA30, NAA35, NAA40, NAAA, NAALAD2, NACC1, NADK2, NAGA, NAGPA, NAPG, NARS2, NCDN, NCK1, NCKAP5L, NDN, NDUFV2, NECAP1, NEIL2, NEK10, NEK11, NGEF, NHERF2, NIPAL1, NIPSNAP3A, NIT1, NKIRAS2, NLRX1, NMD3, NME5, NMT2, NOSTRIN, NPPC, NRG4, NSD1, NSDHL, NSUN3, NSUN7, NTPCR, NUDCD2, NUDT13, NUDT19, NUDT2, NUP205, NUP37, OBSL1, ODR4, OLFM2, OPA1, ORAI1, OSBP, OTULIN, OXLD1, P2RX4, PAAF1, PALS1, PANK1, PARN, PARP1, PARP2, PBLD, PCCB, PCNA, PCSK7, PCYT1A, PDCL3, PDK2, PDPR, PDZD11, PDZD8, PFDN1, PFKM, PGK1, PHACTR2, PHKG1, PHTF1, PIAS4, PIK3C2G, PIK3CB, PISD, PITPNA, PITPNM2, PKP2, PLA2G2E, PLAA, PLCH2, PLEK2, PLEKHB1, PLPBP, PLS3, PMPCB, PMS2, POC1A, POC5, POGLUT3, POLR2E, POLR2G, POLR3K, POP1, POP5, PPHLN1, PPM1D, PPM1F, PPM1H, PPP1R10, PPP1R1A, PPP2R1B, PPP2R3A, PPP4R1, PPP6C, PRDX6, PRKACB, PRKCA, PRMT7, PROB1, PROK2, PRPF38A, PRPF8, PRPS1, PRSS27, PRSS57, PRUNE1, PRXL2C, PSMB2, PSMC1, PSMC2, PSMC4, PSMD12, PSMD2, PSMD4, PSMD5, PSMD6, PSME3, PSPC1, PSTK, PTCD2, PTGDR2, PTGFR, PTPRF, PTPRJ, PXN, PYCR3, PYM1, RAB19, RAB34, RAB44, RABEP2, RABL3, RAI2, RALBP1, RANBP10, RBFA, RBPMS2, RCBTB1, RCC1L, REXO2, RGS12, RHBDD3, RHOBTB1, RIMBP2, RIMS2, RINT1, RNF139, RNF145, RNF207, RNF227, RNPEP, ROS1, RPA2, RPP25L, RPRD1B, RPS6KA1, RPS6KA4, RPUSD3, RRAGA, RSPRY1, RTCB, RTL4, RTN4IP1, SACK1F, SAMD13, SAMM50, SAPCD1, SAR1A, SBSPON, SCARB1, SCO1, SCP2, SCRN2, SEC22A, SEC23IP, SEC24C, SEC31A, SELENOT, SEMA4A, SERINC5, SERPINB10, SERPINF2, SFTPC, SFXN2, SFXN4, SGMS1, SGTA, SH3BGR, SHE, SHH, SHISA3, SHLD2, SIDT1, SIM2, SIRAL1, SIRT4, SIRT5, SKP2, SLC10A7, SLC12A9, SLC16A1, SLC16A11, SLC16A12, SLC16A5, SLC17A5, SLC17A9, SLC18A2, SLC19A1, SLC25A11, SLC25A12, SLC25A16, SLC25A19, SLC25A20, SLC25A21, SLC25A3, SLC25A43, SLC25A45, SLC2A10, SLC35E1, SLC35H1, SLC38A12, SLC38A7, SLC39A10, SLC39A11, SLC39A4, SLC39A9, SLC43A2, SLC45A4, SLC49A3, SLC52A3, SLC5A6, SLC60A2, SLC61A1, SLC6A8, SLC7A8, SLC9D1, SLITRK5, SLPI, SMU1, SMYD2, SMYD4, SNAP23, SND1, SNX29, SNX4, SNX8, SOWAHD, SOX13, SPATA2L, SPOCK1, SPRTN, SPRYD3, SPRYD7, SPTAN1, SPTLC1, SRP72, SRPX2, SRRD, SRSF3, SS18L2, SSBP3, ST8SIA5, STAR, STARD7, STK11IP, STK24, STK38, STPG1, STPG4, STRAP, STRIP1, STX10, STYK1, SUCLG1, SUPT7L, SUPV3L1, SUZ12, SYTL1, TAF10, TANGO6, TAOK1, TAOK2, TARBP1, TAS1R1, TAS1R3, TATDN1, TBC1D7, TBC1D8B, TBCK, TCAF1, TCN2, TECPR1, TEFM, TEK, TELO2, TERB1, TERF2, TEX264, TFG, TGFBRAP1, THEM6, THNSL2, THOP1, THRB, THTPA, THUMPD1, TIMM44, TINAG, TLCD1, TM2D3, TM9SF4, TMC6, TMC8, TMCO4, TMED3, TMED7, TMEFF2, TMEM106B, TMEM106C, TMEM107, TMEM132C, TMEM144, TMEM170A, TMEM186, TMEM192, TMEM255A, TMEM267, TMEM52, TMEM63A, TMEM65, TMEM9, TMX2, TMX4, TNFRSF19, TNFSF11, TNK1, TOM1L2, TOMM40L, TOR2A, TP53I3, TP63, TPCN1, TPO, TPRG1L, TRAP1, TREM1, TRIM41, TRMT10C, TRMT5, TRMT6, TSLIG1, TSLIG3A, TSLIG3B, TSNAX, TSPAN11, TSPAN15, TSPAN4, TSR3, TTC1, TTC9C, TTLL4, TTPAL, TUBA4A, TUBD1, TUBGCP5, TWF1, TXLNA, TYRO3, TYSND1, TYW3, UBAC2, UBAP2L, UBE2E3, UBXN10, UBXN2A, UMPS, UNC50, UNC5A, UQCC4, URM1, USH1C, USP35, USP5, UTP6, VAMP7, VASN, VDAC1, VDAC2, VDAC3, VEGFD, VIPR1, VMA12, VPS11, VPS26B, VPS29, VPS35, VPS41, VPS45, VSTM1, WASHC3, WDR17, WDR35, WDR81, WNT2, WNT2B, WWC1, WWOX, WWTR1, XRCC5, XRCC6, XYLT2, YIPF6, ZBTB47, ZBTB6, ZDHHC8, ZER1, ZFPL1, ZFYVE26, ZNF169, ZNF341, ZNF346, ZNF362, ZNF365, ZNF526, ZNF546, ZNF862, ZNRF3, ZSWIM1, ZW10, ZWILCH
Column: elife-97830-fig2-data1.xlsx-overlapped-Unnamed_2; elife-97830-supp1.xlsx-overlapped-Unnamed_2

Genes (689): AADAC, ABCA3, ABCA8, ABHD18, ACAT2, ACBD3, ACSL1, ACSS3, ACTN4, ACVR1, ADAMTSL4, ADCY9, ADIPOR2, ADTRP, AFMID, AGFG2, AGT, AHSG, AKAP7, ALOX5, ALOX5AP, ANAPC16, ANGPTL3, ANKRD13C, ANKRD46, APLP2, APOA4, APOB, APOE, APOH, APOM, ARHGAP12, ARHGAP27, ARHGAP29, ARHGAP35, ARID3A, ARL6IP1, ARRDC3, ARSA, ARSK, ARSL, ASB5, ATF5, ATG2A, ATOSB, ATP6V1F, ATP6V1G1, ATXN1, AXIN2, AXL, B3GALT4, B3GNT7, BACH2, BCO2, BET1, BFAR, BMAL1, BMP10, BNIP3, BPHL, BSPH1, C11orf68, C1RL, C1orf21, C3, C5, C6, CA8, CABYR, CALD1, CARHSP1, CCDC148, CCDC22, CCDC69, CCDC8, CCDC80, CCK, CCL16, CCR10, CCSAP, CD14, CD200R1, CD36, CD53, CD63, CD81, CDC37, CDH4, CDK18, CDK2AP2, CDK5RAP2, CDKN1C, CDPF1, CDR2, CDS2, CEBPA, CEP128, CEP15, CEP41, CFAP69, CFAP99, CGNL1, CHPT1, CITED1, CLASP1, CLDN10, CLDN14, CLU, CNDP2, COL21A1, COL28A1, COL6A5, COLEC11, COMP, COPZ2, CORIN, COX6A1, COX7B, CP, CRABP1, CRADD, CREB3, CREB3L2, CREM, CRISPLD2, CRTC2, CRYL1, CSF2RB, CSK, CST3, CTF1, CTSF, CTSL, CUX1, CXCL12, CYP11A1, CYP1B1, CYP27A1, CYP4F22, CYP7A1, CYTH4, DCPS, DEAF1, DECR2, DENND2D, DHCR24, DHDH, DHRS1, DHRS11, DHX9, DIPK1A, DLG2, DMTN, DNASE2, DOCK1, DOK2, DPEP1, DUSP6, DYNLT1, ECHS1, EEIG1, EEPD1, EFNA2, EGLN3, EIF4E3, ELAVL2, ELOVL5, ELP4, EMC7, ENO1, ENO4, ENPEP, ENPP4, ENPP6, EPCIP, EPO, EPS8, ERH, ERRFI1, ETFRF1, EXOC4, EXT1, F10, F11R, F12, F13A1, F7, FAABTP, FABP1, FADS1, FADS2, FAM149A, FAM162A, FAM221A, FAM81A, FAM89A, FBXO21, FBXO33, FBXO48, FDX1, FETUB, FGA, FGF23, FGL1, FICD, FKBP8, FLVCR2, FN1, FNDC4, FOXO1, FOXO4, FUCA2, FYB2, GABARAPL1, GAL3ST1, GALM, GALP, GALR3, GARIN5A, GART, GASK1A, GATA6, GBE1, GBF1, GCLM, GDF11, GDF5, GDPD3, GGH, GHDC, GHSR, GLRX5, GNAI2, GNAT1, GNS, GOPC, GPBP1, GPC3, GPLD1, GPR137, GPX1, GRB7, GRN, GTPBP1, GUSB, GYS2, GZMK, H2AZ2, H6PD, HAPLN3, HBQ1, HCK, HCLS1, HDAC4, HDDC3, HHAT, HIF3A, HKDC1, HLF, HMCN2, HMGCS1, HOMEZ, HP1BP3, HPS5, HS3ST6, HSD17B2, HSD17B6, HSPE1, HSPG2, HYI, IFI30, IFNLR1, IGFBP4, IGSF6, IHH, IL10RA, IL13RA1, IL22RA1, IL27, IL4R, IP6K3, IQGAP3, IQSEC2, IRAK4, IRF6, ISCU, ITGAV, ITIH2, ITIH4, ITPR1, IYD, KBTBD11, KCNB2, KCNMA1, KCNMB1, KDSR, KLB, KLF12, KLF15, KLHL32, KLKB1, KMO, KPNA6, KRCC1, KYNU, LAMA3, LAMB3, LAMP2, LAPTM4A, LARGE2, LEPR, LGMN, LHPP, LIPG, LMNTD2, LMO7, LPCAT3, LPGAT1, LPIN2, LPXN, LRATD1, LRBA, LRRC28, LYRM1, LZTS3, MACROD1, MAGIX, MANEA, MAPRE2, MARCHF7, MARCHF8, MASP2, MCTP1, MDH1, MECP2, MEIS1, MEPCE, MERTK, METTL27, MGMT, MGST3, MIEN1, MIP, MISP, MPZ, MRPL34, MRPL38, MRPL40, MSR1, MSRB2, MST1, MT-ATP8, MVP, MYD88, MYH7, MYO1B, NAALADL1, NAALADL2, NAGS, NAV2, NCEH1, NDFIP2, NDUFAF3, NDUFB11, NDUFB4, NDUFB5, NEB, NEBL, NEDD8, NFYC, NID1, NIM1K, NINJ1, NIPSNAP2, NOCT, NPC1L1, NPC2, NPL, NPM2, NPRL3, NR3C2, NR5A2, NRAP, NRBF2, NRN1L, NT5C2, NT5E, NTN5, NUGGC, NXF1, OPTN, OSBPL9, OSTF1, OXNAD1, OXSR1, P3H2, P4HA1, PAPSS2, PAQR9, PARM1, PARVA, PCDH1, PCED1A, PCIF1, PCK1, PCK2, PCSK5, PCSK9, PDCD4, PDE3A, PDE4D, PDE9A, PDHB, PDIK1L, PDLIM4, PDSS2, PDXK, PFN2, PHGDH, PIK3R1, PIM1, PINK1, PJA2, PLA1A, PLEK, PLEKHF2, PLEKHM1, PLIN5, PLTP, PNLIPRP1, PNPLA2, POC1B, POU2AF3, POU6F2, PPARD, PPFIBP2, PPP1CA, PPP2R5A, PPTC7, PRDM10, PRDM11, PRICKLE1, PRKAA2, PRKAR2A, PRMT2IP, PROC, PRRT4, PSAT1, PSKH1, PTGES2, PTGR1, PTOV1, PTPRG, PTPRM, PTPRS, PTPRZ1, PTX4, PXMP2, RAB11B, RAB1A, RAB30, RAB5C, RAB8B, RAP2B, RAPGEF5, RAPGEFL1, RARRES1, RARRES2, RASGEF1B, RASSF3, RASSF5, RASSF8, RBL2, RBMS2, RBP4, RDH10, RELA, REPS2, RET, RHBG, RHOU, RNASEK, RNF114, RNF125, RNF128, RNF14, RNF152, RNF170, RNFT2, RNLS, ROGDI, RORC, RPL3L, RSPO3, S100G, S1PR5, SACK1D, SAFB2, SAMHD1, SAR1B, SAYSD1, SC5D, SCAMP2, SCNN1B, SCT, SDC1, SDC2, SDC3, SDCBP, SDHD, SDS, SDSL, SEC61A1, SEC61B, SEC62, SEL1L, SELENOP, SELENOS, SEPSECS, SERINC2, SERPINB5, SERPING1, SESN3, SFTPA1, SGSM2, SGTB, SH3BGRL2, SH3BP4, SHLD1, SIDT2, SIK2, SIK3, SKAP2, SKP1, SLC10A1, SLC13A3, SLC1A2, SLC1A4, SLC22A13, SLC22A14, SLC22A2, SLC22A3, SLC25A25, SLC25A34, SLC25A35, SLC25A42, SLC27A1, SLC27A5, SLC28A2, SLC2A4RG, SLC38A4, SLC39A5, SLC39A8, SLC44A5, SLC45A3, SLC47A1, SLC48A1, SLC4A4, SLC5A1, SLC5A10, SLC6A13, SLC6A6, SLC7A2, SLC9A3, SMARCA2, SMIM14, SMOC2, SMPD3, SMPDL3B, SMTNL2, SNRK, SNTB1, SNX10, SNX3, SOAT1, SOCS1, SOD3, SORCS1, SOWAHB, SPATS2L, SPMAP2L, SPRYD4, SPSB2, SPTBN1, SRCIN1, SREBF1, SRP68, ST3GAL1, ST6GAL1, ST7, STAP2, STARD8, STAT2, STEAP1, STKLD1, STRADB, STX18, STX4, STXBP2, STXBP6, SULT1C2, SUN2, SYBU, SYNE3, SYNPO2L, SYSRN, SYTL3, TAOK3, TAPT1, TARBP2, TAT, TBC1D1, TBCA, TDO2, TEC, TECTA, TESK2, TFR2, TG, THRSP, TICAM1, TIGAR, TIMELESS, TIRAP, TLCD2, TLR1, TLR5, TM7SF2, TMBIM6, TMC1, TMCC3, TMEM116, TMEM139, TMEM147, TMEM158, TMEM171, TMEM174, TMEM245, TMEM35B, TMTC1, TPI1, TRAPPC9, TRH, TRIM15, TRIM25, TRIM26, TRIM8, TRPA1, TRPV3, TSC22D3, TSKS, TSPYL1, TTLL5, TUFT1, TXNDC17, UBA1, UBE2H, UBE2J1, UBTD1, UGP2, UQCC6, USF2, USP51, USP9X, VPS13B, VPS51, VTN, VWA3A, WBP1L, WBP2, WDR62, WWP2, XBP1, XPNPEP2, XRCC2, YPEL2, YPEL3, ZBTB37, ZDBF2, ZFAND6, ZMYND12, ZNF219, ZNF25, ZNF581, ZNF652, ZNF654, ZNF704, ZPR1, ZYG11B
Column: elife-97830-fig2-data1.xlsx-overlapped-Unnamed_4; elife-97830-supp1.xlsx-overlapped-Unnamed_4

Genes (872): A4GALT, AATF, ABCG4, ACBD6, ACIN1, ACOT9, ACRBP, ADAMTS7, ADARB1, ADGRE5, ADGRG6, AEN, AFTPH, AGO2, AGO4, AGPAT4, AHI1, AIMP1, AKAP10, AKT3, ALS2, AMER1, ANGPTL8, ANKIB1, ANKRD10, ANKRD12, ANKRD13B, ANKRD27, ANKRD42, ANKRD6, ANTXR2, AP1S2, AP1S3, AP3S2, AP4M1, APBB1, APEX1, ARHGEF2, ARL14EP, ARL8A, ARMC6, ARMC7, ASAP1, ASB3, ATF3, ATF4, ATM, ATN1, ATP11C, ATP2C1, ATXN2L, AURKC, AXIN1, B3GLCT, B3GNT8, B4GALT6, B9D1, BACH1, BAG2, BAZ1A, BCAT1, BCL10, BCL3, BCL7A, BCLAF3, BEST1, BGLAP, BICDL2, BMF, BRAT1, BRD1, BRD8, BRD9, BRWD1, BTBD16, BTBD19, BTF3, BUB3, C10orf143, C14orf119, C19orf67, C1orf52, C2orf68, C9orf40, CABCOCO1, CACNA2D2, CADM3, CALHM2, CAMK2B, CAMK2D, CAMSAP2, CARS1, CATSPERQ, CAVIN1, CBX4, CC2D2A, CCAR1, CCAR2, CCDC12, CCDC138, CCDC14, CCDC149, CCDC150, CCDC158, CCDC191, CCDC24, CCDC66, CCDC78, CCDC82, CCDC88C, CCNB1IP1, CCNDBP1, CCNE2, CCNJ, CCNK, CCNL1, CCNL2, CCP110, CDC42SE1, CDK17, CDK7, CDKN1A, CDX1, CEBPG, CECR2, CEP104, CEP135, CEP162, CEP170, CEP20, CEP63, CEP89, CEP95, CEP97, CFAP299, CGGBP1, CHD1, CHD1L, CHD7, CHFR, CHIC2, CHORDC1, CHRNA3, CHRNA6, CIAO2B, CIPC, CLCN7, CLGN, CLHC1, CMC1, CMSS1, CNEP1R1, CNGA4, CNN3, CNOT7, COL8A1, COX7A2L, CPAP, CPLX2, CPNE2, CPNE8, CPSF4, CSNK1D, CSNK1G1, CSNK1G2, CSNK2A2, CSPP1, CTNNA1, CTSO, CTU2, CUEDC1, CUX2, CYP27B1, CYTH2, DACT1, DAPK2, DAXX, DBNDD2, DCAF1, DCAF12, DCAF15, DCHS1, DCTN2, DCUN1D2, DDHD1, DDIT3, DDX39B, DDX50, DDX51, DENND5A, DENND6A, DESI2, DGUOK, DIPK2A, DISP3, DLG4, DLL1, DMWD, DNAAF5, DNAJC12, DNAL4, DNALI1, DOCK6, DOT1L, DUS4L, DUSP10, DUSP11, DUSP12, DUSP2, DUSP5, DVL1, DYRK1A, E2F3, E2F5, EFR3B, EGR2, EIF1, EIF4EBP1, EIF4G3, EIF5A2, ELF4, ELMO2, ELOC, ELP5, ENAH, EPC2, ESCO1, ESM1, ETV1, ETV4, EXO5, EXOC1, EXOC3, EXOC6, EXOSC2, EXOSC5, FABP3, FAM135A, FAM13A, FAM168B, FAM76B, FASTKD1, FAXC, FBXL16, FBXL20, FBXO11, FBXO17, FBXO42, FBXW11, FBXW7, FBXW9, FCGR1A, FCHO2, FGF2, FGF21, FGFBP3, FGFR2, FHIP1B, FLNC, FMNL2, FMO4, FNBP1L, FOXJ3, FOXK1, FOXP4, FOXS1, FSD2, FUBP1, FUT1, FYN, GARIN1A, GARS1, GATAD2A, GCK, GCLC, GCNT4, GDF15, GDI1, GEMIN8, GID4, GINS2, GIT1, GLE1, GLI4, GLS, GLUL, GMEB1, GNAZ, GPBP1L1, GPC2, GPR137B, GPR62, GPRC5A, GRB10, GRK3, GRM2, GSDMD, GSE1, GTF2F2, GTF3A, GTPBP2, GTPBP4, HACD1, HAUS3, HAUS6, HDAC7, HIRA, HMGCR, HMGXB3, HNRNPH1, HNRNPH3, HNRNPU, HOOK2, HRAS, HSF1, HSPBAP1, HTD2, HTR4, ICAM2, ID1, IER3, IFNAR1, IFRD1, IFT122, IFT57, IKZF5, IL12A, ILKAP, INIP, IPO11, IPO5, IPO7, IQCE, IRAK1, IRF1, IRF2BP2, ISG20, IST1, ITGB1BP1, IVNS1ABP, IZUMO1, JAG1, JDP2, JPT1, JUNB, KANSL2, KARS1, KAT8, KATNAL1, KCMF1, KCNJ14, KCNJ2, KDM5A, KDM7A, KIAA0319, KIAA1614, KIAA1958, KIF21B, KIF27, KIF2A, KIF3A, KIF7, KIF9, KIFC1, KIN, KLF11, KLF4, KLF6, KLF7, KLHL2, KLHL23, KLHL29, KLHL5, KMT5A, KMT5B, KPNA4, KRT10, KSR1, KTI12, LAMA1, LAMC1, LATS2, LAX1, LEF1, LIN54, LIN7A, LIN9, LLGL1, LOXL4, LRATD2, LRRC51, LRRC57, LSMEM1, LSR, LTO1, LYSMD2, LZTS2, MACIR, MAMLD1, MAP2K5, MAP3K14, MAP4K3, MAP4K5, MAPKAPK2, MAPKAPK5, MARCKSL1, MATCAP1, MAX, MBD1, MCMBP, MCUR1, MDM4, ME1, MED23, MED27, MEF2B, MEN1, METTL14, METTL17, MEX3C, MICAL1, MICAL3, MICALL2, MID1IP1, MIER2, MIS18BP1, MKNK2, MKX, MLLT1, MLLT6, MMP25, MNT, MOB2, MPHOSPH8, MPP4, MRPL50, MRPL57, MRTO4, MSANTD2, MSS51, MTAP, MTERF3, MTF2, MTHFD2, MTMR14, MTMR6, MTRF1L, MYC, MYO19, MYSM1, NAB1, NAB2, NABP1, NAP1L1, NAPB, NARF, NCOA6, NCOA7, NCS1, NEDD4, NEMP1, NETO2, NFKB2, NFKBID, NFKBIL1, NFYB, NIN, NKAIN1, NKPD1, NLE1, NLRC5, NME1, NME3, NONO, NOP53, NQO1, NRBP2, NSA2, NSD2, NTHL1, NUAK2, NUDT15, NUP35, NXPH2, ODAD4, OGA, OGT, OSMR, P3H3, PABIR2, PABPC1, PABPC4, PABPN1, PAK1IP1, PAN2, PAN3, PANK2, PANX1, PAPLN, PARP8, PARP9, PAXBP1, PCBP2, PCGF5, PCNP, PCNX4, PDCD6, PELO, PES1, PGAM5, PGM2, PHC1, PHC2, PHF8, PHLDA2, PHOX2A, PIK3R6, PIP5KL1, PITPNM3, PKP4, PLAC8L1, PLAUR, PLEKHA3, PLEKHA6, PLEKHG5, PLK3, PNN, POLI, POLR1D, POLR3D, PPAN, PPEF1, PPP1R12A, PPP1R13L, PPP1R15A, PPP5C, PPRC1, PRDM15, PRKAB2, PRKAR1B, PRKD3, PROSER1, PRP4K, PRPF3, PRPF40B, PRPSAP1, PRR14, PRSS12, PSMB10, PSMB8, PSMG3, PTCH2, PTPN12, PTPN21, PTPN3, PTPRD, PUM3, PUS1, PUS10, PYGO1, QRICH1, QTMAN, QTRT1, R3HDM1, RAB33A, RAB9A, RAE1, RALA, RALGAPA1, RANBP17, RAP2A, RAP2C, RASIP1, RASSF1, RASSF9, RB1, RBL1, RBM14, RBM39, RBM41, RCC2, RCE1, REC8, REEP2, RELB, REM2, REST, RETREG3, REXO5, RFC4, RFX1, RFX3, RGS3, RHBDD2, RHBDL1, RHEBL1, RILPL1, RIOK1, RIOX2, RLIG1, RNF126, RNF141, RNF166, RNF38, RNF44, RNMT, ROBO3, RPAIN, RPAP2, RPL15, RPL3, RPP38, RPSA, RRAD, RRP1, RRP1B, RRS1, RSPH3, RSPH6A, RTN4, RTN4R, RTRAF, RUFY3, S100A2, S100A6, SAFB, SAMD8, SAMD9, SARS1, SAT1, SBDS, SCG3, SCML2, SCN3A, SCNM1, SDCBP2, SEC31B, SELENOH, SENP2, SENP6, SEPTIN10, SESN2, SETD3, SETDB2, SFSWAP, SIAH1, SIMC1, SIPA1L1, SIX1, SLC12A4, SLC12A7, SLC1A1, SLC20A1, SLC23A2, SLC25A26, SLC25A37, SLC25A41, SLC35B2, SLC37A1, SLC38A5, SLC39A6, SLC3A2, SLC4A5, SLC6A9, SLC7A1, SLC7A5, SLC9A5, SMAD4, SMARCAD1, SMG9, SMIM15, SMNDC1, SMO, SMUG1, SNRNP48, SNRNP70, SNX16, SNX18, SOCS6, SPATS2, SPEF1, SPINDOC, SPIRE1, SPPL2A, SPPL3, SPRED1, SRFBP1, SRSF11, SSRP1, STAT6, STC2, STIL, STRN4, STX11, SUN1, SUPT20H, SURF2, SURF6, SUSD1, SWT1, SYS1, SYT3, TAB2, TADA2B, TAF1B, TAF1D, TARDBP, TASOR2, TASP1, TBC1D22B, TBL3, TBX1, TCEA1, TCHP, TCOF1, TEAD2, TENT2, TENT4A, TESC, TFAP2A, TFAP4, TFB2M, TFE3, TFPT, TGIF1, THBS1, THOC1, THOC6, THUMPD2, THUMPD3, TIPIN, TLCD5, TLE3, TLR3, TMED8, TMEM154, TMEM178A, TMEM185A, TMEM200A, TMEM216, TMEM222, TMEM38A, TMEM38B, TMEM87B, TMOD2, TNIK, TNKS2, TNPO3, TOP6BL, TOPAZ1, TOX3, TP53BP2, TP53INP1, TRAF7, TRAIP, TRIB3, TRIM13, TRIM21, TRIM33, TRIM39, TRIT1, TRMT1, TRMT2A, TRMT44, TRPC1, TRPM6, TRPM7, TRPV5, TRRAP, TSLIG2, TSLIG3C, TSPAN33, TSSC4, TTC16, TTC17, TTC21A, TULP2, TXLNG, U2SURP, UACA, UAP1, UBE2D2, UBXN2B, UCP3, UHRF2, ULBP1, URGCP, URI1, USP31, USP42, USPL1, UTP18, VAX2, VEZF1, VGF, VPS39, VSIG2, WAC, WARS1, WARS2, WBP4, WHR1, WIPI2, WNK3, WRNIP1, WWC3, XKR6, XPO4, XPOT, XRN1, XRRA1, YBX3, YIPF4, ZBED5, ZBTB17, ZBTB18, ZBTB22, ZBTB26, ZBTB8A, ZC3H13, ZC3H14, ZCCHC8, ZCRB1, ZDHHC14, ZDHHC18, ZDHHC23, ZDHHC9, ZFAND4, ZFHX4, ZFP2, ZFP28, ZFP30, ZFP62, ZFP69B, ZFYVE27, ZMYM4, ZNF12, ZNF140, ZNF165, ZNF197, ZNF202, ZNF227, ZNF239, ZNF251, ZNF274, ZNF276, ZNF277, ZNF300, ZNF32, ZNF329, ZNF333, ZNF45, ZNF451, ZNF461, ZNF467, ZNF470, ZNF576, ZNF606, ZNF618, ZNF644, ZNF691, ZNF75D, ZNF787, ZNF791, ZNF821, ZNF830, ZRANB2, ZSCAN12, ZSCAN25, ZSCAN31, ZSWIM4, ZSWIM6
Column: elife-97830-fig2-data1.xlsx-overlapped-up_regulated_genes; elife-97830-supp1.xlsx-overlapped-up_regulated_genes

Paper: PMC11850001 (part 1 of 3)
